Paper: PMC12220440
Gene lists read by software from the paper's tables and supplementary files (Rummagene). Names were converted to human gene symbols, whatever the organism studied; row order is not kept.

Column: 13567_2025_1566_MOESM3_ESM.docx-0-Gene
Genes (9): CCND2, CLTC, DUSP1, G6PD, IMMT, KRAS, MDM2, PGK1, UBQLN2
